Paper: PMC8266806
Gene lists read by software from the paper's tables and supplementary files (Rummagene). Names were converted to human gene symbols, whatever the organism studied; row order is not kept.

Column: 41598_2021_Article_93246.nxml--GeneSymbol
Caption: A total of 13228 circRNAs were detected by circRNA microarray analysis, of which 62**4**  Differentially down-regulated circRNAs in serum exosomes of patients with sepsisTBC1D12TIAM2CWC27PARK7NALCNTRAPPC4CEP85BARD1EFCAB11STXBP4NUDT5DOCK1IQCH-AS1AKAP17ACSPP1GGA1EVCTADA2APPP1R13LDPH7SAMD8C19orf44CYFIP1PICK1LCATLMNB2AARSUHRF1BP1ZNF646RANBP17FAM188ARDXSLIT3PDE4DIPLHPPCACNA1ACPNE1GPR137BPRMT5GDI2ZDHHC17TSEN2ZNF652AGAP1HBG2GPATCH8MRPL30FRYLNF1WDFY1ATP6V0B
Genes (50): AARS1, AGAP1, AKAP17A, ATP6V0B, BARD1, BLTP3A, C19orf44, CACNA1A, CEP85, CPNE1, CSPP1, CWC27, CYFIP1, DOCK1, DPH7, EFCAB11, EVC, FRYL, GDI2, GGA1, GPATCH8, GPR137B, HBG2, LCAT, LHPP, LMNB2, MINDY3, MRPL30, NALCN, NF1, NUDT5, PARK7, PDE4DIP, PICK1, PPP1R13L, PRMT5, RANBP17, RDX, SAMD8, SLIT3, STXBP4, TADA2A, TBC1D12, TIAM2, TRAPPC4, TSEN2, WDFY1, ZDHHC17, ZNF646, ZNF652
